Source: Rummagene, which extracts columns of genes from supplementary tables. Genes are given as human symbols even where the study used another organism, and not in the table's order.

Genes (5): BAG6 C6orf47 CLIC1 GPANK1 PRB3
Column: 40510_2019_Article_270.nxml--Groups
Caption: The microbial contamination in group 1 was not associated significantly with groups **2**  Pairwise comparison of microbial contamination between the groupsG1G3G4G5G6G2

Paper: PMC6491528
